Paper: PMC9936234
Gene lists read by software from the paper's tables and supplementary files (Rummagene). Names were converted to human gene symbols, whatever the organism studied; row order is not kept.

Column: fimmu-14-986598.nxml--Subtype
Caption: different MIBC subtypes ( Figures 4A, B , S1A, B ; Tables 2 , **3**)  Correlation between the two mutational rates and inflammatory score and diversity for all receptors by subtypesRIGHIGKIGLTRATRB
Genes (5): IGH IGK IGL TRA TRB
